Gene lists read by software from the paper's tables and supplementary files (Rummagene). Names were converted to human gene symbols, whatever the organism studied; row order is not kept.

Genes (99): GSTP1 SBF1 NUBP2 RUVBL2 STK11 TPRA1 RAPGEF2 CALCOCO1 CACNA1H GSDMD POR BBC3 SLC39A3 DAB2 CHTF18 FGFR3 FTH1 ALDH3A1 NELFB DAPK3 SERF2 RPS15 H2AC25 FCGRT LRP3 JUP DDIT4 SLC25A6 DPP4 TIPARP SSNA1 RBM42 PLOD3 MXD4 PEG10 KEAP1 MAL2 CYP1A1 ANKRD1 TBC1D16 CORO1B NEMP2 RNF123 DEFB1 PLEC SGK1 CROCC PRELID1 PAFAH1B3 PHETA1 FBXW5 IRF3 MMP16 CENPB SDCBP2 PLXNA1 ANPEP DIPK1B LTV1 SCN9A IGFBP3 RPF2 CPA4 LIFR CYP1B1 MRPS26 CCNJL STK25 TTYH3 CPM TMEM115 EEF2 NICOL1 SNX33 GAK ASAP1 AHRR FLYWCH1 AMOT SKA1 FSTL1 PTP4A1 PLD3 H2AX PLEKHJ1 TM7SF2 TMEM150A MECOM CHML FKBP8 LRP5 SQSTM1 XRCC4 GUK1 COL12A1 PDZK1 AOX1 LRRC45 PFKFB4
Column: fonc-15-1537481.nxml-Table_3-Gene

Paper: PMC12003141
